Gene lists read by software from the paper's tables and supplementary files (Rummagene). Names were converted to human gene symbols, whatever the organism studied; row order is not kept.

Genes (19): ABCA5, ARRB1, BBS2, COPRS, CUL3, EIF4E3, FNBP4, GABARAPL1, HDAC1, MAP1LC3A, MAU2, MRPL45, RPRD1A, TBC1D5, TBC1D9B, TMEM214, TNRC6A, TUBE1, VIM
Column: ijpr-19-275.nxml--Unnamed_2
Caption: 0.05 for enriched BP. These genes included three up-regulated genes and three down-regulated genes (**Table 6**)  Key genes related to chronic ITP that selected based on multiple criteria of data analysis. Hub gene with the cut-off criterion degrees ≥ 40 which are also existed in modules selected as potential biomarkers for chronic ITP. The fold change in expressed genes in microarray selected based on M index that is log2 fold changeVIMSF1BUB3ARRB1GRK5RHOG

Genes (6): ARRB1, BUB3, GRK5, RHOG, SF1, VIM
Column: ijpr-19-275.nxml--Unnamed_1

Paper: PMC8019887
